Paper: PMC11228239
Gene lists read by software from the paper's tables and supplementary files (Rummagene). Names were converted to human gene symbols, whatever the organism studied; row order is not kept.

Column: Table_1.xlsx-Sheet1-Unnamed_1
Genes (23): CCL2, CCL27, CCL5, CCL7, CSF1, CSF3, CXCL9, HGF, IL10, IL13, IL17A, IL18, IL1RN, IL2, IL4, IL5, IL6, IL7, IL9, KITLG, MIF, TNFSF10, VEGFA
